Paper: PMC9482895
Source: Rummagene, which extracts columns of genes from supplementary tables. Genes are given as human symbols even where the study used another organism, and not in the table's order.

Column: 40792_2022_Article_1530.nxml--Negative
Caption: showing smooth muscle differentiation because of the positivity of three muscle system markers (Table **1**)  Immunohistochemical findingsCD34Melan AHMB45bcl-2STAT6DOG1CDK4S100
Genes (5): PMEL, CD34, STAT6, ANO1, CDK4
